Paper: PMC4035071
Source: Rummagene, which extracts columns of genes from supplementary tables. Genes are given as human symbols even where the study used another organism, and not in the table's order.

Column: 12864_2014_6047_MOESM1_ESM.xlsx-Supplementary_Table_5-Unnamed_1
Caption: two technical replicates for human and macaque and one lane for chimpanzee (Additional file **1**)  Additional file 1: Table S1. Sample information of published data. Table S2. Gene number in different annotations. Table S3. Sample Information of our RNA-seq data. Table S4. List of genes for validation. Table S5. RNA-seq and ddPCR results of genes for validation. Table S6. Paralogs of genes selected for validation. Table S7. Spike-in RNAs. Table S8 List of PCR primers and probes used for ddPCR validation. (XLSX 49 KB)
Genes (29): ABO ARF1 BNIP3 CENPT CKMT1B CLUL1 DGKZ DRC2 EIF3F EIF4H FAM156B LSM12 MAGED4 MED27 MTRF1L PHC1 PKD2L1 PRR13 RPL26L1 RPS9 SDR16C5 STYXL1 SYCE1 TBCA TCAF1 TCEA1 VAMP7 WASHC2C ZNF322

Column: 12864_2014_6047_MOESM1_ESM.xlsx-Supplementary_Table_6-Unnamed_1
Genes (20): ARF1 BNIP3 CKMT1B DGKZ EIF3F EIF4H FAM156B LSM12 MAGED4 MED27 MTRF1L PHC1 PRR13 RPL26L1 RPS9 TCAF1 TCEA1 VAMP7 WASHC2C ZNF322

Column: 12864_2014_6047_MOESM1_ESM.xlsx-Supplementary_Table_8-Unnamed_2
Genes (28): ABO BNIP3 CENPT CKMT1B CLUL1 DGKZ DRC2 EIF3F EIF4H FAM156B LSM12 MAGED4 MED27 MTRF1L PHC1 PKD2L1 PRR13 RPL26L1 RPS9 SDR16C5 STYXL1 SYCE1 TBCA TCAF1 TCEA1 VAMP7 WASHC2C ZNF322
